Paper: PMC9760212
Source: Rummagene, which extracts columns of genes from supplementary tables. Genes are given as human symbols even where the study used another organism, and not in the table's order.

Column: main.nxml--Criteria
Caption: the first expert as an example; the LHF assessment matrix H1 is displayed in **Table 3**  LHF assessment matrix H1 of e-learning websitesC1C2C3C4C5C6C7
Genes (6): C2, C3, C4A, C5, C6, C7
